Paper: PMC6615164
Gene lists read by software from the paper's tables and supplementary files (Rummagene). Names were converted to human gene symbols, whatever the organism studied; row order is not kept.

Column: 12967_2019_1964_MOESM7_ESM.docx-0-Unnamed_0
Caption: mediators, including PD-L1 (P = 0.002), IDO1 (P = 0.003) and LAG3 (P = 0.01**7**)  Additional file 7: Table S4. Correlation between the immune infiltrating score and the expression of immune checkpoint regulators or inflammatory mediators in the validation cohort
Genes (12): CD47 IDO1 IFNA1 IFNA2 IFNB1 IL10 IL12A IL12B IL1A IL6 LAG3 TNF
